Paper: PMC3223945
Source: Rummagene, which extracts columns of genes from supplementary tables. Genes are given as human symbols even where the study used another organism, and not in the table's order.

Column: can-5-189.nxml--Gene_name
Caption: to evaluate whether the same gene signatures result from other bladder cancer profiling experiments (**Table 4**)  Genes from the hsa05219 pathway involved in different cancersTHBS1RPS6KA5CDKN1AVEGFCMYCRASSF1VEGFBMAPK1FIGFBRAFMAPK3DAPK2PGFMMP2EGFRB1HRASARAFMAP2K2DAPK3IL8RAF1MAP2K1E2F1MMP9EGFRE2F2CDK4NRASMDM2ERBB2TYMPCDH1TP53DAPK1CCND1FGFR3KRASE2F3CDKN2AVEGFAMMP1
Genes (42): ARAF, BRAF, CCND1, CDH1, CDK4, CDKN1A, CDKN2A, CXCL8, DAPK1, DAPK2, DAPK3, E2F1, E2F2, E2F3, EGF, EGFR, ERBB2, FGFR3, HRAS, KRAS, MAP2K1, MAP2K2, MAPK1, MAPK3, MDM2, MMP1, MMP2, MMP9, MYC, NRAS, PGF, RAF1, RASSF1, RB1, RPS6KA5, THBS1, TP53, TYMP, VEGFA, VEGFB, VEGFC, VEGFD
